Gene lists read by software from the paper's tables and supplementary files (Rummagene). Names were converted to human gene symbols, whatever the organism studied; row order is not kept.

Genes (6): MCTP1 NIPSNAP3A ROBO2 SMARCA5 SPARC YOD1
Column: ijms-24-02125.nxml--Host_Gene
Caption: some circRNAs have been linked with the development and progression of this disease [79] (**Table 3**)  List of circRNAs associated with CADsNIPSNAP3ASPARCYOD1ROBO2Esyt2ANRILSMARCA5MCTP1

Paper: PMC9916891
